Paper: PMC5628952 (part 1 of 2)
Source: Rummagene, which extracts columns of genes from supplementary tables. Genes are given as human symbols even where the study used another organism, and not in the table's order.

Column: mmc3.xlsx-Table_S4-Unnamed_5
Caption: Supplementary data 3
Genes (755): AASS, ABCA13, ABCA3, ABCA5, ABCC1, ABCC8, ABCC9, ABITRAM, ACOX3, ACP3, ACTN1, ACTR2, ADAM20, ADAMTS12, ADAMTS6, ADAMTS7, ADAMTSL1, ADGRA2, ADGRL2, ADNP2, ADORA1, AGAP6, AGMO, AKAP6, AKAP7, AKAP9, ALDH3B2, ALPI, ALPP, AMY2B, ANAPC15, ANGPTL4, ANKMY1, ANKRD10, ANKRD12, ANKRD20A1, ANKRD33B, ANKRD36C, ANKRD62, ANXA11, ANXA8L1, AP4M1, APBA1, APC, APMAP, APPL1, APPL2, ARAP3, ARC, ARHGEF18, ARHGEF28, ARID1A, ARID1B, ARMCX1, ARSI, ASCC1, ASH1L, ASPHD2, ASPN, ASTE1, ASXL1, ATAD2B, ATG4B, ATN1, ATP10A, ATP4A, ATP6V1A, ATP7B, ATXN1, ATXN3, ATXN7L3, AXIN2, B3GALT2, B3GNT6, B4GALT2, BANP, BCL11B, BCS1L, BHLHE22, BLK, BMS1, BPIFC, BRD8, BRINP2, BRPF1, BTN3A2, BUB1B, C16orf96, C1QTNF5, C1orf159, C3, C4B, C5orf22, C6, C6orf58, CABIN1, CABP1, CACNA1A, CACNA2D1, CAMKK2, CAMSAP1, CAP1, CARMIL2, CASD1, CASQ2, CASZ1, CATSPERT, CAVIN4, CBARP, CCDC134, CCDC71, CCDC78, CCDC85B, CCNL2, CCT6B, CD19, CDC27, CDCA7, CDCP2, CDHR1, CDHR3, CDK11A, CDKN2A, CDS1, CELF2, CEP170B, CEP192, CES1, CETP, CFHR5, CFP, CFTR, CHADL, CHPF, CHRNB1, CHRNB2, CISD2, CLDN3, CLINT1, CLSPN, CNGA3, CNNM1, CNOT12, CNTN4, CNTN5, CNTNAP4, COIL, COL17A1, COL4A2, COL4A4, COL5A3, COL8A2, COQ9, CPAMD8, CPM, CRISPLD2, CRLF1, CRYBA4, CSRNP3, CTBP2, CTNNB1, CUL9, CYBC1, CYP2D6, DACT2, DAG1, DCAF8L2, DCHS1, DDX10, DDX24, DENND4B, DGAT1, DGKZ, DHX36, DISP3, DLGAP3, DLX6, DMXL1, DNAH1, DNAH12, DOCK4, DOCK9, DRC12, DRICH1, DSP, DSPP, DTWD1, DTX1, DUSP8, DYNC2H1, EDC4, EEIG2, EGR4, EIPR1, EMILIN1, EML5, EOMES, EP400, EPG5, EPHA4, EPHB6, ERICH6, ERMAP, ESAM, ESCO1, EVC, EXPH5, FAM131C, FAM222A, FAM227B, FAM47B, FAM8A1, FAM9A, FAN1, FANCA, FAT1, FBXL14, FBXW10B, FES, FGD5, FGFRL1, FHDC1, FKBP1B, FKRP, FLG, FLNC, FN3K, FRAS1, FRG1, FRG2B, FRG2C, FRMD4A, FRYL, GALT, GBF1, GCC1, GCGR, GFI1B, GIGYF1, GIGYF2, GLB1L2, GLI2, GLMN, GNAT3, GNG4, GNRH2, GOLGA6L2, GOLGA6L6, GOLGA8A, GPC4, GPER1, GRIK2, GRIK3, GRIN3B, GRM1, GRM2, GRM4, GSDMB, GSN, GSPT2, H2BW2, HCLS1, HCN2, HDAC6, HDHD3, HEATR9, HECW1, HELZ2, HEMK1, HIVEP1, HLA-A, HLA-B, HLA-C, HLA-DRB1, HLTF, HMCN1, HOOK3, HOXA1, HRAS, HRC, HRNR, HSPD1, HYDIN, ICE1, IDH2, IDUA, IFRD1, IFT140, IGF2BP3, IGFN1, IL12RB1, INTS2, INTS8, IPO8, IRF6, IRS2, IRX1, ITGA10, ITK, JAKMIP1, KALRN, KANSL3, KCNAB1, KCNH6, KCNJ12, KCNJ3, KCNN3, KCNT1, KDM2B, KDM6B, KIAA0753, KIAA1671, KIF1B, KIF21B, KIF23, KIF3A, KLHL29, KLHL35, KPTN, KRT26, KRT6C, KRT75, KRT85, KRTAP10-6, KRTAP4-3, KRTAP4-6, LAMA1, LAMC3, LAX1, LDLRAD3, LEMD3, LENG8, LHX1, LIG3, LILRB3, LMLN, LOC102724197, LOXHD1, LRCH3, LRCH4, LRFN1, LRP1, LRP4, LRRC3C, LRRFIP1, LRRIQ1, LTBP2, LVRN, MAEA, MAFK, MAGEC1, MAGOH, MAML3, MAMLD1, MAN2C1, MANSC1, MAP2K7, MAP3K9, MAP4K1, MAPK7, MAPK8IP1, MATN1, MBD3, MCAT, MCM8, ME1, MED17, MEGF11, METTL21C, METTL24, METTL2B, MGAT4C, MIA3, MICALL2, MIDEAS, MLLT6, MOG, MPRIP, MRFAP1L1, MRPL20, MSN, MST1, MTRR, MUSK, MYBBP1A, MYO7A, MYRF, NBPF11, NBPF12, NBPF15, NCOA3, NDC80, NDUFS5, NECAP1, NEURL2, NFE2, NFIC, NGLY1, NHERF1, NHERF2, NINL, NKX2-8, NLGN3, NLRX1, NOTCH1, NOTCH4, NPHS1, NPIPA8, NPIPB15, NPR2, NPR3, NRIP2, NSUN6, NUDT18, NUGGC, NUP214, OBSCN, ODAD2, OLFM4, OPRD1, OR11H1, OR2T12, OR2T35, OR4C12, OR52E8, OR5B12, OR5M3, OR7E24, OR8K5, OSBPL10, OTOG, P4HTM, PABPC1, PAGR1, PAICS, PAK6, PAPPA2, PAPSS1, PAPSS2, PARP9, PARVA, PASK, PCDH1, PCDH10, PCDHB1, PCDHGA12, PCNX1, PDCD1LG2, PDLIM4, PDPR, PEX5, PEX5L, PGBD1, PHB2, PHF12, PHKA1, PHKA2, PID1, PIF1, PIK3CG, PIP4K2A, PITX3, PKD1, PKN2, PLCH2, PLD2, PLEC, PLEKHA4, PLEKHD1, PLEKHG3, PLEKHH1, PLOD3, PLXNA1, PLXNA3, PLXNB3, PNMA3, POFUT2, POLG, POLR3F, POTEI, POTEM, POU2F1, POU6F1, PPFIA2, PPFIA3, PPP1CB, PPP1R12A, PPP1R15A, PPY, PRAG1, PRDM16, PRDM2, PRIMPOL, PRKD3, PRMT2IP, PRP4K, PRR12, PRR14, PRR30, PRRC2A, PRRG2, PRRT3, PSME4, PTCH2, PTGES2, PTGES3L-AARSD1, PTPN12, PTPN21, PTPRA, PTPRU, PTPRZ1, PTX4, PWP2, R3HDM1, RADX, RAI1, RANBP17, RANBP2, RAPGEF5, RAPGEF6, RASAL3, RASSF1, RASSF9, RBFOX1, RBFOX3, RBMXL1, RBP4, RBPJ, RECQL5, REEP4, RERE, RGPD3, RHBDL3, RHBG, RIN1, RIPK4, RMC1, ROBO2, ROBO4, ROR1, ROR2, RP9, RPS6KB1, RPTOR, RREB1, RRP12, RUSC1, RWDD1, SACK1C, SACK1G, SAFB, SALL3, SAMD5, SART1, SASH1, SAV1, SBNO2, SCAMP3, SCARF1, SCN5A, SCN8A, SDF4, SDHA, SDR39U1, SELPLG, SENP2, SERPINA12, SETD1B, SF3B3, SGTB, SH2B1, SH2B3, SH3BP2, SHISA7, SHROOM2, SI, SIGLEC15, SIK1, SIK2, SIPA1L3, SLC11A1, SLC1A6, SLC22A13, SLC24A1, SLC25A13, SLC25A5, SLC38A10, SLC39A10, SLC45A1, SLC49A3, SLC4A7, SLC68A1, SLC8A2, SLC9A1, SLC9A3, SLIT1, SMAP2, SMARCA2, SMC3, SMCO4, SMG7, SNAPC3, SNX31, SON, SOX21, SP140L, SPARC, SPDEF, SPEG, SPEN, SPG11, SRA1, SRGAP2, SRPRA, SSBP2, ST18, STAR, STAT5B, STEAP2, STX5, STXBP5L, SVIL, SYNJ2, TACC2, TAF1C, TAMM41, TAS2R31, TASOR2, TATDN3, TAX1BP1, TBATA, TBC1D16, TBC1D2, TBC1D32, TBX2, TBX20, TCAP, TCERG1, TEKTIP1, TELO2, TESK1, TEX15, TEX46, TFAP2D, TFB1M, THOC2, THRA, TIMCC, TLN1, TLR2, TMEM132E, TMEM151B, TMEM185A, TMEM229A, TMEM259, TMEM87B, TMPPE, TMPRSS5, TMSB4X, TMTC1, TNFRSF25, TNIP2, TNNT1, TNRC18, TP53, TPBG, TPCN2, TPPP3, TPRN, TPSD1, TRAFD1, TRAP1, TRAPPC9, TRIM10, TRIM39, TRIM41, TRIM65, TRPC1, TRPC5, TRRAP, TSPAN1, TTC22, TTC39C, TTC7A, TTK, TTN, TUBB2A, TUBB2B, TUBE1, TUT4, TXK, TYW1, UBE3C, UBTF, UGGT2, UGT1A5, UNC50, UNC79, UNC80, UPF2, UPF3A, URI1, UROC1, USP11, USP17L18, USP45, USP49, USP6, UTP23, VCF2, VDR, VGLL2, VWA5B2, VWDE, WASHC2C, WBP1L, WBP4, WDFY3, WDR11, WDR59, WNK2, WNK3, WNT5A, WWC1, XAB2, XIRP2, XPC, YTHDC2, ZBTB7A, ZC3H4, ZDHHC5, ZER1, ZFC3H1, ZFHX3, ZFX, ZNF281, ZNF358, ZNF445, ZNF469, ZNF488, ZNF577, ZNF596, ZNF598, ZNF618, ZNF676, ZNF687, ZNF706, ZNF717, ZNF831, ZNF836, ZNF845, ZNF99, ZNG1E, ZNRF3, ZSWIM6

Column: mmc3.xlsx-Table_S5-Supplementary_Table_S5_List_of_significantly_mutated_genes_observed_in_early_stage_TSCC_patients_from_exome_sequencing_data
Caption: Supplementary data 3
Genes (28): ATP6V1A, BMS1, BRD8, CAMKK2, CCNL2, COQ9, DOCK4, FBXL14, FKRP, HECTD4, IDUA, INTS2, LRRC37A3, MCM8, MST1, NHERF1, P4HTM, PAPSS1, PKD1, PLEKHH1, RASSF1, RWDD1, SLC38A10, SRGAP2, TRIM39, TSPOAP1, TTK, USP49

Column: mmc3.xlsx-Table_S6-Supplementary_Table_S6_Detailed_list_of_mutation_frequencies_across_various_previously_published_studies_for_the_genes_identified_in_study
Caption: Supplementary data 3
Genes (18): APC, BCL11B, CASP8, CDKN2A, CTNNB1, FANCA, FAT1, HLA-A, HRAS, JAK1, NFE2L3, NOTCH1, PDE4DIP, PIK3CA, PTPRK, TGFBR2, TP53, USP6

Column: mmc3.xlsx-Table_S7-Supplementary_Table_S7_List_of_genes_with_DNA_copy_number_gains_in_TSCC_patients
Caption: Supplementary data 3
Genes (427): ABT1, ACSS1, ADA, ADAMTS12, ADAMTS16, ADCK5, ADCY2, ADCY8, ADGRB1, ADRA1D, ADRM1, AGO2, AHRR, AIP, AK7, ALDH1A1, AMACR, ANKH, ANKRD13D, ANKRD42, APMAP, ARC, ARFGAP1, ARFRP1, ARHGAP20, ARID1B, ARMC1, ARRB1, ASPH, ATP6V1H, BASP1, BCAS1, BDKRB1, BDKRB2, BICC1, BIRC7, BOP1, BPNT2, BRD9, BRF1, BRI3, BTBD6, C19orf12, C1QTNF3, C8orf33, CA8, CABLES2, CABP4, CACNB1, CAPN14, CATSPERQ, CCN4, CCN5, CCND1, CCNE1, CCS, CCT5, CDH12, CDH4, CDH6, CDK2AP2, CEBPD, CEP70, CEP72, CEP83, CHCHD7, CHD7, CHRAC1, CLCF1, CLIC5, CLXN, COL22A1, COL9A3, COMMD5, CORO1B, CPSF1, CRIP1, CRIP2, CSMD3, CST7, CTTN, CYC1, CYFIP1, CYP24A1, CYP2W1, CYP7A1, CYP7B1, DAAM2, DAB2, DAP, DDX24, DENND3, DGAT1, DGAT2, DHCR7, DIDO1, DIO2, DLG2, DNAAF11, DNAJC5, DOK5, DUSP22, EEF1A2, EEF1D, ENTPD6, ETV6, EXOC3, EXOSC4, FADD, FAM20C, FAM86B1, FBXL6, FBXL7, FGD4, FGF19, FNDC11, FOXH1, FUBP3, FXN, FXYD1, FXYD3, FXYD5, FXYD7, FYB1, GALNT14, GARRE1, GDNF, GDPD5, GFUS, GGH, GID8, GLI4, GMEB2, GNAL, GNAQ, GOLPH3, GPAA1, GPI, GPR132, GPR146, GPR152, GPR20, GPT, GRAMD1A, GRINA, GRK2, GSKIP, GSTP1, HCK, HELZ2, HERC2, HM13, HPN, HSF1, ICE1, IFI27, IFT52, IKBKE, IL7R, IRX1, IRX2, IRX4, ITLN1, JAG2, JRK, KCNK9, KCNQ2, KCNQ3, KHDRBS3, KIFC2, KNL1, LAMA3, LAMA5, LAT2, LGALS1, LGI4, LIFR, LIME1, LMBRD1, LMBRD2, LRFN4, LRRC14, LRRC24, LTO1, LY6D, LY6E, LY6H, LY6K, LYN, LYNX1, LYPD2, LYPLA1, MAF1, MAFA, MAFK, MAP3K9, MAP6, MAPK15, MCM4, MMP16, MNAT1, MRGBP, MRPL15, MRPL36, MTA1, MTFR1, MTG2, MTMR12, MTRR, MXD1, MYBL2, MYC, MYEOV, MYO10, NADSYN1, NAPRT, NBPF9, NDRG1, NDUFS6, NDUFV1, NIPA1, NIPA2, NIPBL, NKD2, NOMO2, NPAS3, NPR3, NRBP2, NRXN3, NSMAF, NSUN2, NTAN1, NTSR1, NUDT14, NUP155, OGFR, OPLAH, OPRL1, OSBPL2, OSMR, OTULIN, OTULINL, PACS2, PAPOLA, PARP10, PC, PCF11, PCMTD1, PCMTD2, PCNX1, PDCD6, PDE1B, PDE7A, PDGFA, PENK, PFDN4, PHF20L1, PIP5K1B, PITPNM1, PKIG, PLAG1, PLAGL2, PLEKHF1, PLXDC1, PLXNC1, POFUT1, POLD4, POP4, PPDPFL, PPFIA1, PPIL2, PPM1F, PPP1CA, PPP1R16A, PPP1R1A, PRCP, PRDM9, PRKAR1B, PRKDC, PRLR, PSCA, PSMA7, PTK2, PTK6, PTP4A3, PTPRA, PTPRCAP, PTPRM, PTPRT, PXDNL, PYCR3, PYGB, RAB30, RAD1, RAD9A, RAI14, RASSF5, RB1CC1, RBBP8, RBBP8NL, RBM14, RBM4, RCE1, RECQL4, REM1, RFC2, RGS19, RGS20, RHOD, RHPN1, RICTOR, ROPN1L, RPL8, RPS20, RPS21, RPS3, RPS6KB2, RTEL1, SAMD10, SCN1B, SCRIB, SDC2, SDCBP, SDF2L1, SDHA, SEMA5A, SERF1A, SERINC3, SERPINH1, SGK2, SHANK2, SHARPIN, SKP2, SLA, SLC12A7, SLC1A3, SLC24A3, SLC2A4RG, SLC33A2, SLC39A4, SLC45A4, SLC52A2, SLC9A3, SLCO2B1, SLCO4A1, SLURP1, SMN2, SMOX, SNAI2, SOX17, SOX18, SPATC1, SPTB, SPTBN2, SRD5A1, SRMS, SS18L1, SSH3, ST3GAL1, STMN3, STX8, SUB1, SYT12, TAF4, TARS1, TBC1D10C, TCEA1, TCEA2, TCFL5, TEDC1, TENM4, TERT, TG, THEM6, TIGD5, TM9SF4, TMEM68, TMEM71, TNFRSF6B, TOP1MT, TOP3B, TOX, TPD52L2, TPPP, TRIP13, TSNARE1, TTPA, UBA2, UBE2L3, UBE2V2, UCKL1, UGT3A2, UQCRFS1, USP42, UVRAG, VPS28, WDR70, WDR97, WNT11, WTIP, YPEL1, YTHDF1, YTHDF3, ZC3H3, ZDHHC11, ZFAND2A, ZFP41, ZFR, ZFTRAF1, ZGPAT, ZNF16, ZNF181, ZNF207, ZNF217, ZNF250, ZNF251, ZNF30, ZNF302, ZNF337, ZNF34, ZNF517, ZNF599, ZNF622, ZNF623, ZNF696, ZNF7, ZNF707

Column: mmc3.xlsx-Table_S8-Supplementary_Table_S8_List_of_genes_with_DNA_copy_number_losses_in_TSCC_patients
Caption: Supplementary data 3
Genes (2218): A4GALT, ABCB10, ABCC10, ABCF1, ABCG1, ABL2, ABRACL, ABT1, ACAT2, ACBD3, ACBD6, ACO2, ACOT11, ACOT7, ACR, ACTA1, ACTB, ACTN2, ADA2, ADAMTS1, ADAMTS12, ADAMTS5, ADAMTS6, ADARB1, ADGRB2, ADGRB3, ADGRF1, ADGRF4, ADGRF5, ADGRG6, ADIPOR1, ADM2, ADORA1, ADORA2A, ADPRS, ADSL, ADSS2, AFDN, AFG1L, AGER, AGGF1, AGMAT, AGO1, AGO3, AGO4, AGPAT1, AGPAT3, AGPAT4, AGR2, AGRN, AGT, AGTRAP, AHCTF1, AHDC1, AHI1, AHR, AIF1, AIG1, AIRE, AIRIM, AJAP1, AK2, AKAP12, AKAP7, AKR1A1, AKR7A2, AKR7A3, AKT3, ALDH4A1, ALDH5A1, ALDH8A1, ALG12, ALG6, ALPL, AMACR, AMD1, AMZ1, ANGEL2, ANGPTL1, ANGPTL7, ANKMY2, ANKRA2, ANKRD31, ANKRD35, ANKRD45, ANKRD6, AP1B1, AP3B1, AP5Z1, APC, APEX1, APOBEC2, APOBEC3A, APOBEC3B, APOBEC3C, APOBEC3D, APOBEC3F, APOBEC3G, APOL1, APOL2, APOL3, APOL4, APOL6, APOM, APP, ARF1, ARFGAP3, ARFGEF3, ARG1, ARHGAP18, ARHGAP8, ARHGEF10L, ARHGEF16, ARHGEF19, ARHGEF28, ARID1A, ARID1B, ARID4B, ARL15, ARL4A, ARL8A, ARMC2, ARPC5, ARRDC3, ARSA, ARSB, ARTN, ARV1, ARVCF, ASCC2, ASCC3, ASF1A, ASPM, ATAD3A, ATAD3B, ATAD3C, ATF3, ATF4, ATG10, ATG4C, ATG5, ATP13A2, ATP2B4, ATP5IF1, ATP5PF, ATP5PO, ATP6V0B, ATP6V1E1, ATP6V1G2, ATPAF1, ATXN1, ATXN10, AUNIP, B3GALNT2, B3GALT2, B3GALT4, B3GALT6, B4GALNT2, B4GALT2, BACE2, BACH1, BACH2, BAG2, BAGE, BAIAP2L2, BAK1, BCKDHB, BCL2L13, BCLAF1, BCR, BDP1, BHMT, BHMT2, BICRAL, BID, BIK, BLOC1S5, BMP5, BMP6, BMP8A, BMP8B, BPHL, BPNT1, BRD1, BRD2, BRINP3, BRPF3, BRWD1, BSDC1, BTBD9, BTF3, BTF3L4, BTG2, BTG3, BTN2A1, BTN2A2, BTN3A1, BTN3A2, BTN3A3, BYSL, BZW2, C1GALT1, C1QA, C1QB, C1QTNF3, C1QTNF6, C1orf105, C1orf115, C1orf116, C1orf122, C1orf159, C1orf21, C1orf35, C1orf50, C1orf53, C1orf74, C2, C21orf58, C21orf91, C22orf23, C4A, C4BPA, C4BPB, C6, C6orf120, C6orf136, C6orf141, C6orf15, C6orf163, C6orf47, C6orf52, C6orf62, C6orf89, C7, CA6, CABIN1, CABP7, CACHD1, CACNA1I, CACNA1S, CACYBP, CAGE1, CALML6, CAMK1G, CAMK2N1, CAMK4, CAMTA1, CAP1, CAP2, CAPN11, CAPN2, CAPZB, CARD10, CARD11, CARD6, CASP8AP2, CASP9, CAST, CASZ1, CATSPERE, CBR1, CBR3, CBS, CBX6, CBX7, CC2D1B, CCDC17, CCDC170, CCDC24, CCDC28A, CCDC28B, CCHCR1, CCL28, CCN2, CCN6, CCNB1, CCNB1IP1, CCNC, CCND3, CCNH, CCR6, CCSAP, CCT8, CD109, CD164, CD164L2, CD180, CD2AP, CD34, CD52, CD83, CDA, CDC20, CDC40, CDC42, CDC42BPA, CDC42EP1, CDC50A, CDC5L, CDC73, CDCA8, CDK7, CDKAL1, CDKN1A, CDKN2C, CDSN, CDYL, CECR2, CELSR1, CENPF, CENPH, CEP170, CEP43, CERK, CERT1, CETN3, CFAP206, CFAP298, CFAP410, CFAP57, CFH, CHAF1B, CHD1, CHEK2, CHI3L1, CHIT1, CHKB, CHML, CHODL, CHRM3, CHST12, CILK1, CIMAP2, CIROZ, CITED2, CITED4, CKMT2, CLCN6, CLCNKA, CLCNKB, CLDN14, CLDN17, CLDN20, CLDN5, CLDN8, CLEC2D, CLIC1, CLIC4, CLIC5, CLIC6, CLSPN, CLSTN1, CLTCL1, CMYA5, CNIH3, CNIH4, CNKSR1, CNKSR3, CNR1, CNR2, COA6, COG2, COL10A1, COL11A2, COL12A1, COL16A1, COL18A1, COL19A1, COL21A1, COL6A1, COL6A2, COL8A2, COL9A1, COL9A2, COLGALT2, COMT, COP1, COQ3, CORT, COX7A2, COX7C, COXFA4, CPN2, CPNE5, CPT1B, CPT2, CR1, CR1L, CR2, CRELD2, CRHBP, CRIP3, CRISP3, CRKL, CROCC, CRYBA4, CRYBB1, CRYBB2, CRYBB3, CRYBG2, CRYZL1, CSDC2, CSF2RB, CSF3R, CSMD2, CSNK1E, CSNK2B, CSRP1, CSTB, CTNNBIP1, CTPS1, CTRC, CUL7, CXADR, CYB5R1, CYB5R3, CYB5R4, CYP21A2, CYP2D6, CYP2D7, CYP2J2, CYP2W1, CYP39A1, CYP4A11, CYP4A22, CYP4B1, CYP4X1, CYP4Z1, CYYR1, CZIB, DAAM2, DAB1, DAB2, DACT2, DARS2, DAXX, DCBLD1, DCDC2, DCP2, DCPH1, DDAH2, DDI2, DDO, DDOST, DDR1, DDT, DDX17, DDX43, DDX59, DEF6, DEGS1, DEK, DENND1B, DEPDC1B, DEPDC5, DERL3, DFFA, DFFB, DGCR2, DGCR6, DGCR6L, DGCR8, DGKB, DHCR24, DHDDS, DHFR, DHRS3, DHX16, DHX29, DHX9, DIP2A, DISC1, DISP1, DISP3, DLGAP3, DLL1, DMAP1, DMC1, DMGDH, DNAI4, DNAJC11, DNAJC16, DNAJC6, DNAJC8, DNAL4, DNALI1, DNM3, DNPH1, DOCK7, DONSON, DPH2, DRAXIN, DRC8, DRG1, DSCAM, DSP, DST, DTL, DTNBP1, DUSP10, DUSP18, DUSP22, DVL1, DXO, DYNLT1, DYNLT2, DYNLT5, DYRK1A, DYRK3, E2F2, E2F3, EBNA1BP2, ECE1, ECHDC1, ECHDC2, EDARADD, EDIL3, EDN1, EDN2, EEF1A1, EEF1E1, EFCAB14, EFHC1, EFHD2, EFNA5, EGFL8, EGLN1, EHMT2, EIF2AK1, EIF2B3, EIF4ENIF1, EIF4G3, ELAVL4, ELF3, ELK4, ELL2, ELOA, ELOVL1, ELOVL2, ELOVL4, ELOVL5, ELOVL7, EMB, EMC1, EMID1, ENAH, ENC1, ENO1, ENPP1, ENPP3, ENPP4, ENPP5, EP300, EPB41, EPB41L2, EPB41L4A, EPCIP, EPHA10, EPHA2, EPHA8, EPHB2, EPHX1, EPM2A, EPRS1, EPS15, ERBIN, ERCC8, ERG, ERMAP, ERMARD, ERO1B, ERRFI1, ESM1, ESPN, ESR1, ESRRG, ESS2, ETNK2, ETS2, ETV1, ETV7, EVA1C, EWSR1, EXO1, EXOC2, EXOC8, EXOSC10, EXTL1, EYA3, EYA4, F13A1, F2R, F2RL1, F2RL2, FAAH, FAAP20, FABP3, FABP7, FAF1, FAM20B, FAM20C, FAM3B, FAM43B, FAM50B, FAM76A, FAM89A, FAM8A1, FANCE, FARS2, FASLG, FBLIM1, FBLN1, FBXL17, FBXL18, FBXL4, FBXO2, FBXO28, FBXO30, FBXO4, FBXO42, FBXO44, FBXO5, FBXO6, FBXO7, FBXO9, FCAMR, FCHO2, FCMR, FCN3, FER, FGD2, FGF10, FGR, FH, FHAD1, FHL3, FHL5, FILIP1, FKBP5, FKBPL, FLOT1, FMOD, FNDC1, FNDC5, FOXC1, FOXD1, FOXD2, FOXD3, FOXF2, FOXJ3, FOXP4, FOXQ1, FRK, FRMD1, FRS3, FSAF1, FSCN1, FST, FUCA1, FUCA2, FYB1, FYN, G0S2, GABBR1, GABPA, GABRD, GABRR1, GABRR2, GADD45A, GALE, GALNT2, GART, GAS2L1, GATD3, GCAT, GCLC, GCNT2, GCSAML, GDNF, GET1, GFM2, GFOD1, GGA1, GGPS1, GGT1, GHR, GINM1, GJA1, GJA4, GJB3, GJB4, GJB5, GLCCI1, GLIS1, GLO1, GLRX, GLRX2, GLUL, GMDS, GMEB1, GMNN, GMPR, GNA12, GNAZ, GNB1, GNB1L, GNG12, GNG4, GNL1, GNL2, GNMT, GNPAT, GOLT1A, GOPC, GPBP1, GPBP1L1, GPLD1, GPR146, GPR153, GPR157, GPR25, GPR3, GPR31, GPR63, GPSM3, GPX7, GRAP2, GREM2, GRHL3, GRIK2, GRK3, GRM4, GSTA1, GSTA3, GSTA4, GSTT1, GSTT2, GTF2H2, GTF2H4, GTF2H5, GTPBP1, GTPBP2, GTSE1, GUCA1A, GUCA1B, GUCA2B, GUCD1, GUK1, GZMA, GZMK, H1-0, H1-2, H1-3, H1-4, H1-5, H2AC11, H2AC12, H2AC14, H2AC15, H2AC16, H2AC17, H2AC25, H2AC4, H2AC6, H2AC7, H2AC8, H2BC11, H2BC12, H2BC13, H2BC14, H2BC15, H2BC17, H2BC26, H2BC5, H2BC9, H3-3A, H3C1, H3C10, H3C12, H3C2, H3C3, H3C4, H3C6, H3C7, H3C8, H4C11, H4C12, H4C13, H4C2, H4C3, H4C4, H4C5, H4C8, H4C9, H6PD, HACE1, HAPLN1, HBS1L, HCRTR1, HDAC1, HDAC10, HDAC2, HDAC9, HDDC2, HDGFL1, HDHD5, HEATR1, HEBP2, HECA, HECTD3, HES2, HES4, HES5, HEXB, HEY2, HEYL, HFE, HHAT, HIC2, HINT3, HIRA, HIVEP1, HIVEP2, HIVEP3, HLA-A, HLA-B, HLA-C, HLA-DMA, HLA-DMB, HLA-DOA, HLA-DOB, HLA-DPA1, HLA-DPB1, HLA-DQA1, HLA-DQA2, HLA-DQB1, HLA-DQB2, HLA-DRA, HLA-DRB1, HLA-DRB5, HLA-E, HLA-F, HLA-G, HLCS, HMCN1, HMGA1, HMGCL, HMGCLL1, HMGCR, HMGCS1, HMGN1, HMGN2, HMGN3, HMGN4, HMOX1, HOMER1, HOOK1, HP1BP3, HPCA, HPCAL4, HPS4, HS3ST5, HSD11B1, HSD17B8, HSF2, HSF2BP, HSPA1A, HSPA1B, HSPA1L, HSPB3, HSPB7, HSPG2, HTR1B, HTR1D, HUNK, HUS1B, HYI, IARS2, IBTK, ICA1, ICMT, ICOSLG, ID3, ID4, IER3, IER5, IFNAR1, IFNAR2, IFNGR1, IFNGR2, IFNLR1, IGF2R, IGLL1, IGSF21, IKBKE, IL10, IL10RB, IL12RB2, IL17F, IL19, IL20, IL20RA, IL22RA1, IL22RA2, IL23R, IL24, IL2RB, IL31RA, IL6ST, IL7R, ILRUN, INAVA, INPP5B, INSL5, INTS11, INTS15, IPO11, IPO13, IPO9, IQCC, IQCE, IQGAP2, IRAK1BP1, IRF2BP2, IRF4, IRF6, ISL1, ITGA1, ITGA10, ITGA2, ITGB2, ITGB3BP, ITGB8, ITPKB, ITPR3, ITSN1, IVNS1ABP, JAK1, JAM2, JARID2, JMJD4, JMY, JOSD1, JUN, KATNA1, KCNAB2, KCNE1, KCNE2, KCNH1, KCNJ15, KCNK1, KCNK17, KCNK2, KCNK5, KCNQ4, KCNQ5, KCNT2, KCTD17, KCTD3, KDELR2, KDELR3, KDF1, KGD4, KHDRBS1, KIAA0040, KIAA0319L, KIAA0408, KIAA1586, KIAA1614, KIAA1671, KIAA2013, KIF13A, KIF14, KIF17, KIF1B, KIF21B, KIF25, KIF2C, KIFC1, KISS1, KLC4, KLHDC3, KLHDC7B, KLHDC8A, KLHL12, KLHL17, KLHL20, KLHL21, KLHL22, KLHL27, KLRB1, KMO, KPNA5, KPNA6, KREMEN1, KRTAP11-1, KRTAP13-2, KRTAP19-1, KTI12, L3MBTL2, L3MBTL3, LAD1, LAMA2, LAMA4, LAMB3, LAMC1, LAMC2, LAPTM5, LARGE1, LATS1, LAX1, LBR, LCK, LDLRAD2, LDLRAP1, LEFTY1, LEFTY2, LEMD1, LEMD2, LEPR, LEPROT, LFNG, LGALS1, LGALS2, LGALS8, LGR6, LHFPL2, LHX4, LHX9, LIF, LIFR, LIMK2, LIN9, LMBRD1, LMBRD2, LMOD1, LNPEP, LPGAT1, LRP11, LRP8, LRRC1, LRRC3, LRRC41, LRRC42, LRRC47, LSM10, LSM2, LSS, LST1, LTA, LTB, LUZP1, LY6G5B, LY6G5C, LY6G6C, LY6G6D, LY86, LYPLA2, LYPLAL1, LYSMD3, LYST, LZIC, LZTR1, MACF1, MACO1, MAD1L1, MAD2L1BP, MAD2L2, MAFF, MAFK, MAGOH, MAK, MAN1A1, MAN1C1, MAN2A1, MANEA, MANEAL, MAP10, MAP1B, MAP1LC3C, MAP3K1, MAP3K4, MAP3K5, MAP3K6, MAP3K7, MAP3K7CL, MAP7, MAPK1, MAPK11, MAPK12, MAPK13, MAPK14, MAPK8IP2, MAPKAPK2, MARCKS, MARCKSL1, MARK1, MARVELD2, MASP2, MAST2, MB, MCC, MCCC2, MCM3, MCM3AP, MCM5, MCTP1, MDC1, MDFI, MDGA1, MDM4, MDN1, ME1, MEA1, MECR, MED18, MED8, MEF2C, MEOX2, MEP1A, MFAP2, MFN2, MFNG, MGAT3, MIB2, MICA, MICAL1, MICAL3, MICB, MIER1, MIF, MIXL1, MKNK1, MLC1, MMACHC, MMP11, MMP23B, MMUT, MN1, MOCS1, MOCS2, MOG, MORC2, MORC3, MORN1, MOV10L1, MOXD1, MPC1, MPIG6B, MPL, MPPED1, MPST, MR1, MRAP, MRM2, MRPL14, MRPL18, MRPL2, MRPL20, MRPL37, MRPL39, MRPL40, MRPL55, MRPS10, MRPS14, MRPS15, MRPS18A, MRPS18B, MRPS27, MRPS30, MRPS6, MRTFA, MSH3, MSH5, MTCH1, MTCL3, MTF1, MTFR1L, MTFR2, MTHFD1L, MTHFR, MTMR3, MTO1, MTR, MTRES1, MTREX, MTRF1L, MTX3, MUTYH, MX1, MX2, MXRA8, MYB, MYBPH, MYCBP, MYCL, MYCT1, MYH9, MYLIP, MYO18B, MYO6, MYOC, MYOG, MYOM3, MYSM1, NADK, NAGA, NASP, NAV1, NBL1, NBPF1, NBPF3, NCAM2, NCDN, NCF2, NCF4, NCMAP, NCOA7, NCR3, NDC1, NDUFA6, NDUFS4, NDUFS5, NDUFV3, NECAP2, NEDD9, NEFH, NEK2, NEK7, NELFE, NENF, NEU1, NF2, NFAM1, NFASC, NFIA, NFKBIE, NFKBIL1, NFYA, NFYC, NHLRC1, NHSL1, NHSL3, NID1, NIPBL, NIPSNAP1, NLN, NMNAT1, NMNAT2, NNT, NOC2L, NOL7, NOL9, NOTCH4, NPHP4, NPL, NPPA, NPTXR, NQO2, NR2E1, NR2F1, NR5A2, NRDC, NRIP1, NRM, NRN1, NSUN4, NT5C1A, NT5E, NUAK2, NUCKS1, NUDC, NUDT1, NUDT12, NUDT17, NUDT3, NUP133, NUP153, NUP155, NUP43, NUP50, NVL, OARD1, OBSCN, OCLN, ODR4, OGFRL1, OLIG1, OLIG2, OMA1, OPN3, OR2B11, OR2B6, OR2L2, OR2W3, OSBP2, OSBPL9, OSGEP, OSM, OSMR, OSTM1, OTUD3, OXCT1, OXCT2, P3H1, PABPC4, PACRG, PACSIN1, PACSIN2, PADI1, PADI2, PADI3, PADI4, PAFAH2, PAIP1, PAK1IP1, PAM, PANK4, PANX2, PAQR7, PAQR8, PARK7, PARP1, PARP2, PARP8, PARS2, PARVB, PARVG, PATJ, PAX7, PBX2, PCBD2, PCBP3, PCMT1, PCNT, PCNX2, PCSK1, PCSK9, PDCD2, PDE10A, PDE4B, PDE4D, PDE7B, PDE8B, PDE9A, PDGFA, PDGFB, PDIK1L, PDPN, PDXK, PDXP, PDZK1IP1, PEF1, PELO, PER3, PERM1, PERP, PES1, PEX10, PEX14, PEX26, PEX3, PEX6, PEX7, PFKFB2, PFKL, PGBD1, PGBD2, PGBD5, PGD, PGM1, PGM3, PHACTR1, PHACTR2, PHACTR4, PHC2, PHF1, PHF10, PHF13, PHF14, PHF3, PHF5A, PHIP, PHLDA3, PI16, PIAS3, PIGC, PIGP, PIGR, PIGV, PIK3C2B, PIK3CD, PIK3R1, PIK3R3, PIM1, PIM3, PINK1, PIP4P1, PISD, PITPNB, PJA2, PKDREJ, PKIB, PKNOX1, PKP1, PLA2G2A, PLA2G2D, PLA2G2F, PLA2G3, PLA2G4A, PLA2G5, PLA2G6, PLA2G7, PLAGL1, PLCXD3, PLD5, PLEKHA6, PLEKHG1, PLEKHG5, PLEKHM2, PLEKHN1, PLK2, PLK3, PLN, PLOD1, PLPP1, PLPP3, PLXNA2, PLXNB2, PMM1, PMS2, PNLDC1, PNPLA1, PNRC1, PNRC2, PODN, POFUT2, POLDIP3, POLH, POLK, POLR1C, POLR1F, POLR1H, POLR2F, POLR3G, POLR3H, POMGNT1, POPDC1, POPDC3, POU3F1, POU5F1, PPARA, PPARD, PPCS, PPFIA4, PPIE, PPIH, PPIL1, PPIL2, PPIL4, PPIL6, PPM1F, PPP1R10, PPP1R11, PPP1R12B, PPP1R14C, PPP1R15B, PPP1R3G, PPP1R8, PPP2R5A, PPP2R5D, PPT1, PPT2, PPWD1, PRAME, PRDM1, PRDM15, PRDM16, PRDM2, PRDX1, PRDX6, PRELP, PREP, PRG4, PRKAA1, PRKAA2, PRKAR1B, PRKCZ, PRKN, PRL, PRLR, PRODH, PROX1, PRP4K, PRPF38A, PRR3, PRR5, PRRT1, PRSS16, PRSS35, PSEN2, PSMB1, PSMB2, PSMB8, PSMB9, PSORS1C1, PSORS1C2, PTAFR, PTCD2, PTCH2, PTCRA, PTGER4, PTGS2, PTK7, PTP4A1, PTP4A2, PTPN14, PTPN7, PTPRC, PTPRF, PTPRK, PTPRU, PTTG1IP, PUM1, PUSL1, PVALB, PYCR2, QKI, QRSL1, RAB23, RAB29, RAB32, RAB36, RAB3B, RAB3C, RAB3GAP2, RAB42, RAB4A, RABGAP1L, RABIF, RABL2B, RAC1, RAC2, RAD1, RAD17, RAD54L, RAET1E, RAET1G, RAET1L, RAI14, RALGPS2, RANBP1, RANBP9, RANGAP1, RASA1, RASAL2, RASD2, RASGRF2, RASSF5, RAVER2, RBAK, RBBP4, RBBP5, RBM11, RBM24, RBM34, RBP7, RBX1, RC3H1, RCC1, RCC2, RCOR3, REN, REPS1, RER1, RERE, REV3L, RFPL1, RGL1, RGL2, RGMB, RGS1, RGS13, RGS16, RGS17, RGS18, RGS2, RHBDL2, RHCE, RHD, RHEX, RHOBTB3, RHOU, RIBC2, RICTOR, RIMS1, RIMS3, RING1, RIOK1, RIOK2, RIPK1, RIPK4, RLF, RNASEL, RNASET2, RNF11, RNF146, RNF180, RNF182, RNF185, RNF187, RNF2, RNF39, RNF5, RNF8, RNGTT, RNPEP, RO60, ROR1, ROS1, RPA2, RPA3, RPL10A, RPL11, RPL22, RPL3, RPL37, RPL7L1, RPP21, RPP40, RPS10, RPS12, RPS18, RPS23, RPS6KA1, RPS6KA2, RPS6KC1, RPS8, RRAGC, RRAGD, RREB1, RSPO1, RSPO3, RSRP1, RTL6, RTN4IP1, RTN4R, RUNX1, RUNX2, RUNX3, RWDD1, RXRB, RYR2, S100B, S100PBP, S100Z, SACK1F, SAMD11, SAMD3, SAMM50, SAMSN1, SASH1, SBF1, SCAMP1, SCARF2, SCCPDH, SCGN, SCIN, SCMH1, SCML4, SCNN1D, SCO2, SCP2, SCUBE1, SCUBE3, SDC3, SDCCAG8, SDE2, SDF2L1, SDF4, SDHAF4, SDHB, SDK1, SEC14L2, SEC14L4, SEC63, SELENOM, SELENON, SELENOO, SELENOP, SENP6, SERAC1, SERBP1, SERF1A, SERHL2, SERINC1, SERINC2, SERINC5, SERPINB1, SERPINB6, SERPINB9, SERPINC1, SERPIND1, SERTAD4, SESN1, SESN2, SF3A1, SF3A3, SF3B5, SFI1, SFN, SFPQ, SFT2D1, SGIP1, SGTB, SH2D5, SH3BGR, SH3BGRL2, SH3BGRL3, SH3BP1, SH3BP5L, SHANK3, SHISAL1, SHPRH, SIM2, SIPA1L2, SIRT5, SKI, SKIC2, SKP2, SLC16A10, SLC16A8, SLC17A5, SLC18B1, SLC19A1, SLC1A3, SLC1A7, SLC22A1, SLC22A2, SLC22A3, SLC25A1, SLC25A17, SLC25A18, SLC25A27, SLC25A34, SLC26A8, SLC26A9, SLC29A1, SLC29A4, SLC2A1, SLC2A11, SLC2A12, SLC2A5, SLC2A7, SLC30A1, SLC30A2, SLC30A5, SLC35A1, SLC35B2, SLC35B3, SLC35D1, SLC35E2B, SLC35E4, SLC35F1, SLC35F3, SLC37A1, SLC39A7, SLC41A1, SLC44A4, SLC45A1, SLC45A3, SLC5A1, SLC5A3, SLC5A4, SLC5A9, SLC60A1, SLC60A2, SLC66A1, SLC6A9, SLC7A4, SLC9A1, SLCO4C1, SLCO6A1, SLF1, SMAP1, SMARCB1, SMIM29, SMIM8, SMN1, SMN2, SMOC2, SMPD2, SMPDL3A, SMPDL3B, SMTN, SMYD2, SMYD3, SNAP29, SNIP1, SNRPC, SNRPD3, SNRPE, SNU13, SNX13, SNX14, SNX3, SNX8, SNX9, SOAT1, SOD1, SOD2, SON, SOSTDC1, SOX10, SOX13, SOX4, SPATA6, SPATA9, SPATC1L, SPDEF, SPEN, SPOCD1, SPRTN, SPSB1, SRARP, SREBF2, SRF, SRGAP2, SRM, SRP19, SRP9, SRPK1, SRRM1, SSBP2, SSBP3, SSR1, SSTR3, SSU72, ST13, ST3GAL3, ST8SIA4, STARD4, STIL, STK38, STK40, STMN1, STUM, STX11, STX12, STX6, STX7, STXBP5, SUCO, SUMO3, SUMO4, SUPT3H, SUSD2, SUSD4, SV2C, SVBP, SYF2, SYN3, SYNCRIP, SYNE1, SYNGAP1, SYNGR1, SYNJ1, SYNJ2, SYT2, SYTL1, SYTL3, SZRD1, TACSTD2, TAF11, TAF12, TAF1A, TAF5L, TAF9, TAFA5, TAGAP, TAL1, TAP1, TAP2, TAPBP, TARBP1, TARDBP, TARS1, TAS1R1, TATDN3, TBC1D10A, TBC1D22A, TBC1D22B, TBC1D32, TBC1D7, TBCA, TBCC, TBCE, TBP, TBPL1, TBX1, TBX18, TCEA3, TCF19, TCF20, TCF21, TCN2, TCP1, TCP11, TDRD5, TDRD6, TEAD3, TEF, TEKT2, TENT2, TENT5A, TENT5B, TEP1, TESK2, TEX35, TFAP2A, TFAP2E, TFB1M, TFB2M, TFEB, TFF1, TFF2, TFF3, TFIP11, TGFB2, THAP3, THAP7, THBS2, THBS4, THEMIS2, THRAP3, TIAM1, TIAM2, TIE1, TIMM17A, TIMP3, TINAG, TINAGL1, TJAP1, TLR5, TM2D1, TMCC2, TMCO4, TMEM106B, TMEM121B, TMEM14A, TMEM14B, TMEM14C, TMEM39B, TMEM50A, TMEM50B, TMEM51, TMEM52, TMEM53, TMEM54, TMEM59, TMEM61, TMEM63A, TMEM63B, TMEM69, TMEM9, TMPRSS2, TMPRSS3, TMPRSS6, TNF, TNFAIP3, TNFRSF13C, TNFRSF14, TNFRSF18, TNFRSF1B, TNFRSF21, TNFRSF25, TNFRSF4, TNFRSF8, TNFRSF9, TNFSF18, TNFSF4, TNN, TNNI1, TNNT2, TNPO1, TNRC6B, TNXB, TOB2, TOE1, TOM1, TOMM20, TOMM22, TOP3B, TOR1AIP1, TOR1AIP2, TOR3A, TP53BP2, TP73, TPBG, TPD52L1, TPMT, TPR, TPST2, TPTE, TRAF3IP2, TRAF3IP3, TRAF5, TRAM2, TRAPPC3, TRDN, TREM1, TREM2, TREML1, TREML2, TRERF1, TRIM11, TRIM15, TRIM17, TRIM23, TRIM26, TRIM31, TRIM38, TRIM39, TRIM58, TRIM62, TRIM63, TRIOBP, TRIT1, TRMU, TRPM2, TSBP1, TSLIG1, TSLP, TSNAX, TSPAN1, TSPAN13, TSPYL1, TSPYL4, TSSK3, TST, TTBK1, TTC13, TTC22, TTC3, TTC4, TTC5, TTK, TTLL1, TTLL10, TTYH3, TUBA8, TUBB, TUBB2A, TUBB2B, TUBE1, TUBGCP6, TUG1, TULP1, TULP4, TUT4, TWIST1, TXLNA, TXLNB, TXN2, TXNDC12, TXNDC5, TXNRD2, U2AF1, UBASH3A, UBD, UBE2G2, UBE2J1, UBE2J2, UBE2L3, UBE2T, UBE4B, UBIAD1, UBR2, UCHL5, UFD1, UGT3A2, ULBP1, ULBP2, ULBP3, UNC5CL, UNC93A, UPB1, UPK3A, UQCRH, UROD, USP1, USP16, USP18, USP24, USP25, USP42, USP45, USP48, USP49, UST, UTP11, UTP15, UTRN, UTS2, VAMP3, VAMP4, VARS1, VGLL2, VIP, VNN1, VNN2, VPREB3, VPS13D, VPS26C, VPS52, VWA1, WASF1, WASF2, WDR26, WDR27, WDR36, WDR4, WDR41, WDR46, WDR70, WDTC1, WHR1, WIPI2, WNT3A, WNT4, WNT7B, WNT9A, WRNIP1, WTAP, XBP1, XKR8, XPO5, XPR1, XRCC4, XRCC6, YARS1, YBX1, YIPF1, YIPF3, YOD1, YPEL1, YRDC, YTHDF2, YWHAH, ZBED3, ZBED4, ZBTB12, ZBTB17, ZBTB18, ZBTB2, ZBTB21, ZBTB24, ZBTB37, ZBTB40, ZBTB41, ZBTB9, ZC3H11A, ZC3H12A, ZC3H12D, ZC3H7B, ZCCHC17, ZCCHC9, ZDHHC14, ZDHHC18, ZDHHC4, ZDHHC8, ZFAND2A, ZFAND3, ZFP57, ZFP69, ZFP69B, ZFYVE16, ZFYVE9, ZKSCAN8, ZMAT5, ZMPSTE24, ZMYM1, ZMYM4, ZMYM6, ZMYND12, ZNF12, ZNF124, ZNF165, ZNF184, ZNF281, ZNF292, ZNF311, ZNF318, ZNF366, ZNF436, ZNF451, ZNF496, ZNF593, ZNF669, ZNF670, ZNF672, ZNF678, ZNF683, ZNF684, ZNF691, ZNF692, ZNF695, ZNF70, ZNF74, ZNF76, ZNRF3, ZSCAN26, ZSCAN31, ZSCAN9, ZSWIM5, ZSWIM6, ZYG11A, ZYG11B
